Paper: PMC11277759
Source: Rummagene, which extracts columns of genes from supplementary tables. Genes are given as human symbols even where the study used another organism, and not in the table's order.

Column: mmc2.xlsx-Table_S4-Unnamed_6
Genes (119): ABCA10, ABCA9, ACACB, ADGRB3, ADGRL3, ADGRL4, AFF3, ANO2, AOAH, ARHGAP15, ARL15, BACH2, BANK1, BCL11B, BMP2K, BTNL9, C7, CACNA1C, CCSER1, CD163, CD163L1, CD247, CD74, CIITA, CLNK, CLSTN2, COL19A1, COL25A1, CPA3, CPVL, CTSB, CYBB, DCLK1, DCN, DGKB, DGKG, DLC1, EEF1A1, EMCN, F13A1, FGF14, FLT1, FLT3, FN1, FRMD4B, FYB1, GPAM, HDAC9, HLA-DPB1, HPGD, HPGDS, IKZF1, IL18R1, INPP4B, IQGAP2, ITLN1, KCNMA1, KCTD8, KIT, LAMA2, LGMN, LRP1B, MARCO, MECOM, MMRN1, MRC1, MS4A1, MS4A4A, MT-CO3, MTSS1, MYH11, NALF1, NCKAP5, NEGR1, NRG3, NTM, NTRK3, PAX5, PDE1C, PDE3B, PIK3R3, PKHD1L1, PLIN1, PRKCB, PROX1, PTPRB, PTPRC, PTPRQ, PZP, RBFOX1, RBM47, RBPJ, RCAN2, RELN, RGS6, RIPOR2, RPL13, RPL3, RPL41, RPLP1, RPS21, SAMD3, SKAP1, SLC18A2, SLC9A9, SNTG2, SORBS1, SOX6, STEAP4, STOX2, SYTL3, TFPI, THEMIS, THSD4, TIMP1, TMSB4X, VWF, WDFY4, ZFHX3

Column: mmc3.xlsx-Table_S4-Unnamed_6
Genes (105): ADGRL3, ADGRL4, ALCAM, ANO2, AOAH, ARHGAP15, B2M, BACH2, BANK1, BCL11B, BICC1, BTNL9, CADM2, CAV2, CCSER1, CD163L1, CD247, CDCP1, CHST11, CIITA, CLSTN2, COL1A2, COL25A1, CPA3, CPVL, DCLK1, DCN, DOCK3, EBF2, EEF1A1, F13A1, FABP4, FCRL1, FLT3, FRMD4B, GPAM, HLA-DQA1, HPGD, INPP4B, ITGAX, KIAA1217, KIT, LAMA2, LDB2, LGMN, LYN, MECOM, MMRN1, MRC1, MS4A1, MT-ATP6, MT-CO1, MT-CO3, MT-CYB, MYH11, MYO1B, MYOCD, NAV2, NCKAP5, NEGR1, NOVA1, NRG3, NTM, PAX5, PCDH9, PDE3B, PDE4D, PDZRN4, PKHD1L1, PLCB4, PLIN1, POSTN, PRKCB, PRKG1, PROX1, PTPRC, RAB11FIP1, RAB27B, RALGPS2, RBPJ, RCAN2, RELN, RGS6, RIPOR2, ROBO2, RPL41, RPLP1, RYR2, SAMD3, SCN9A, SKAP1, SLC24A3, SLC8A1, SORBS1, SORBS2, ST6GALNAC3, SYTL3, TBC1D8, TFPI, THEMIS, TMSB4X, TSPAN5, VWF, WDFY4, WDPCP
